Paper: PMC8819019
Source: Rummagene, which extracts columns of genes from supplementary tables. Genes are given as human symbols even where the study used another organism, and not in the table's order.

Column: mmc5.xlsx-Sheet1-Unnamed_1
Caption: DEGs, two downregulated and nine upregulated in sma-3(wk30) animals (Figures 4A, S5, and S6; **Table S4**)  Table S4. Putative SMA-3 target genes selected from RNA sequencing data, related to Figure 4
Genes (10): CHL1, CNTNAP2, KANK1, KIF26A, LPCAT3, SDC1, SEMA6A, SGK1, SLIT2, TFPI2
